Gene lists read by software from the paper's tables and supplementary files (Rummagene). Names were converted to human gene symbols, whatever the organism studied; row order is not kept.

Genes (15): FOXF1 MIXL1 COL2A1 TNFRSF11B PAX6 NANOG SMAD1 WT1 GAPDH TBX6 HAND1 COL1A1 SOX17 PAX2 TBXT
Column: Table4.DOCX-0-Antigen
Caption: Click here for additional data file

Genes (50): FOXF1 COL2A1 IDO1 TBXT HOXD9 IL6 TIMP2 MIXL1 SPP1 ADIPOQ ANGPT1 KITLG HOXD13 HOXA11 LPL HOXC9 HOXA13 MMP14 MSGN1 HOXD10 PAX8 TBX6 GAPDH SOX9 GTF3A PAX2 BGLAP POU5F1 CXCL12 HOXA10 HOXD11 SP7 SOX1 HAND1 NANOG HOXB9 CXCL8 ACAN PTX3 FLT3LG SOX17 HOXA9 PAX6 RUNX2 TNFAIP6 CCL2 VCAM1 CD274 FOXA2 COL1A1
Column: Table3.DOCX-0-Gene
Caption: Click here for additional data file

Paper: PMC9095820
